Paper: PMC11050247
Source: Rummagene, which extracts columns of genes from supplementary tables. Genes are given as human symbols even where the study used another organism, and not in the table's order.

Column: ijms-25-04277.nxml-Table_1-Unnamed_0
Genes (7): CCL2 TLR4 CXCL9 AIF1 IL6 UBA7 GFAP

Column: ijms-25-04277.nxml-Table_2-Day_8_DRG; ijms-25-04277.nxml-Table_2-Unnamed_3
Genes (6): TLR4 CXCL9 GFAP CCL2 IL6 AIF1
